Source: Rummagene, which extracts columns of genes from supplementary tables. Genes are given as human symbols even where the study used another organism, and not in the table's order.

Genes (343): ABCB5 ACAA2 ACSL3 ACTN2 ADAMTS12 ADAT2 ADCYAP1 ADI1 AEBP2 AGPAT1 AICDA AJAP1 AKTIP ALDOB ANAPC1 ANLN ANO3 ANXA2 AOX1 ARL14EP ATP2A2 ATP6V1G3 ATP8B4 AVPR1A AXIN1 BANF1 BNIP3L BRPF3 BSCL2 BTN3A1 C18orf21 CA9 CACNA1A CACNA2D3 CACNB2 CACNB3 CALD1 CAPN6 CARD19 CAV1 CCDC198 CCL26 CCM2 CCN2 CCNG2 CCT5 CCT8 CD207 CD244 CD74 CD86 CDC14B CDCA3 CDH17 CDH18 CEBPB CEP55 CHPF CILK1 CMTR1 CNTN6 COL11A1 COL6A3 COX14 COX17 COX7C CSF1 CTSH CTSK CUEDC1 CXCL1 CXCR4 CYP8B1 DACH1 DBH DBT DCLK1 DDR2 DEFB132 DKK3 DLG2 DNAAF11 DNAJC6 DVL1 DYNC1LI2 EDNRB EIF4B ELANE ELF5 ELOVL5 ENG EPB41L5 EPHA4 EPHB3 ESYT3 ETS1 ETV5 EWSR1 FAM20A FBXL3 FBXL5 FCER1A FEZ1 FGD4 FHOD3 FKBP10 FMR1 FNIP1 FOXP1 FSCN1 FSTL1 GGH GGTLC3 GJD2 GLI3 GLIPR2 GMPPA GPM6B GPR176 GRIK3 GRSF1 HAAO HADHB HAGH HAPSTR1 HAS2 HAS3 HDAC1 HEG1 HES4 HIF1A HIPK2 HK2 HLA-DPA1 HLA-E HNF4A HTR7 IFI27 IFNA17 IGFBP5 IKBKB INHBC IRAK1 IRS2 ITGA2B ITIH4 KCNN2 KDM4D KDM6A KHDRBS3 KPNA4 LAMTOR4 LEP LGMN LHX1 LHX2 LIF LIPA LRRC34 LRRC8E LRRN1 LTBP4 LY96 MAPK7 MAPKAPK2 MAPRE1 MARCO MATK MBLAC2 METTL25B MEX3B MEX3D MICALL1 MICOS13 MLLT10 MMP19 MPL MPZL2 MRPL15 MRPL28 MTCL1 MUC5B MYL11 MYL12A MYL5 N4BP2 NAMPT NATD1 NCK2 NDEL1 NDST2 NECAP2 NEFM NFATC4 NFIA NFRKB NKG7 NLGN4X NOL3 NOX3 NR1H3 NRP1 NTMT1 NUDCD2 NUDT3 NUFIP2 OAT OR11A1 OR2J3 OTOF OXR1 P2RX3 PABPC1L PAFAH1B1 PCSK9 PCYOX1L PDE1A PDE9A PGS1 PHF6 PIK3R1 PIWIL4 PKN1 PLA2G2E PLA2G3 PLCD4 PLEKHF2 PLOD3 PMEL PNMA8A POM121 PPARGC1A PPP1R12B PPP1R3C PPP3R1 PRC1 PRKACB PRRT3 PRSS23 PSMB4 PSMC5 PSMD10 PSMD3 PTGES2 PTH1R PTPRA PURA RAB13 RAB15 RAB4A RAB5A RABAC1 RABEPK RACK1 RASA3 RASGRP3 RASSF10 RHOB RIMS3 RIPOR1 RND3 RPA3 RPL22 RPL36A RPL36AL RSL24D1 RSU1 S100A2 SCAMP1 SCGN SCHIP1 SCLY SCNN1B SDHA SEC63 SELENOP SESN1 SESTD1 SET SGK2 SH3RF2 SHANK2 SIRT4 SLC34A1 SLC46A1 SLC5A1 SLC7A5 SLC9A3 SMC4 SNU13 SORBS2 SPARC SPC25 SPOCK2 SRP19 SRSF6 ST7 STK10 STX4 SUB1 SYCP2L SYT5 TAB2 TAB3 TAF9 TANGO2 TBC1D10A TBL1XR1 TBL1Y TFF2 THBS1 TIMP2 TIMP4 TMEM97 TNFRSF9 TNFSF4 TNIK TNNC1 TOM1L2 TPM1 TPM2 TPR TRAF6 TRDN TRIM21 TRPV6 TSC22D3 TSPOAP1 UBE2E3 VAMP7 VAT1 VCAM1 VPS25 WASL WDR35 WNT1 WNT4 ZCCHC17 ZFP36L1 ZFY ZNF407 ZNF771 ZRANB1
Column: EMS117977-supplement-Supplementary_Data2.xlsx-6235_preselected_GeneSets-Unnamed_273
Caption: run the final BubbleMap analysis, we used a total of 24 selected gene sets (**Supplementary Data 2**)

Genes (339): ABHD4 ACACA ADAM10 ADAM22 ADAMTS6 ADCY3 ADD1 ADGRG6 ADORA1 AK1 ANAPC10 ANAPC5 ANXA2 ANXA4 APOOL AQP5 ARID4B ARPP19 ATP1A2 ATXN1 AVIL B3GAT3 B4GALT5 BCL2A1 BICD2 BIN1 BLOC1S6 BMP2 BMPER BNIP3 BST2 BTBD9 BTN3A1 BYSL C1R CADM1 CADPS CASP1 CASP8 CAST CATSPERB CCL17 CCL26 CCND2 CCNE2 CCNT2 CCR1 CD14 CD1D CD2AP CD40 CD8A CD93 CDC42EP5 CDK6 CDKN1C CDON CDT1 CERS2 CFAP276 CFL2 CHMP3 CHRDL1 CLCN7 CNTNAP2 COX4I1 COX6A2 COX7B2 CPEB4 CPOX CRK CSF2RB CSN3 CTTNBP2NL CUTA CXADR CYP4F8 DAB2IP DAPK3 DCAF12 DGKZ DLD DMTN DNASE2 DOLK DPH3 DRC2 EFCC1 EFNA5 EGR3 EHD1 ENPP2 EPHB2 EPS8L2 ERAP2 ESCO1 ETS1 EXOC6B F10 FAM120A FAM20B FERMT3 FKBPL FOXP2 FURIN FXR1 FXYD7 GABRP GALNT13 GID4 GLRX GLT8D2 GORASP1 GPC1 GPM6A GPM6B GPR152 GPRC5A GRIK2 H2BC3 HBZ HCST HES1 HEY1 HINT3 HLA-DOB HLA-DRB3 HLA-DRB5 HMGCLL1 HMGN4 HOXA10 HOXA9 HOXC12 HS6ST2 HSP90AA1 HTR1B IDH3G IFNE IFNG IFNK IGFBP2 IGLL1 IL13RA1 IL17RB IL2 IL23R IL27 IRAK1 ITGB4 ITPR1 ITPRID2 JAK2 KBTBD12 KCNJ8 KCNMA1 KCNMB4 KCNU1 KEAP1 KIF14 KIF4B KLF9 KLHL23 KMT2A KPNA2 KPNA4 KRT18 LBP LCN1 LEP LGALS13 LIF LRP5 LRRTM2 LY6E LYN LYNX1 MAGOH MAML3 MAN1A2 MAPK8IP2 MAPK9 MAPRE3 MARVELD2 MAVS MCM3 ME3 MED11 MED14 METAP1 METTL22 MIP MRM2 MRPL43 MRPL58 MRPS18C MS4A4A MSH2 MSH6 MTHFD2 MVP MYBPC1 MYD88 MYO7A NDP NDUFA12 NHLH2 NOTO NPHP1 NR1H4 NR2F1 NRDE2 NRGN NUP155 NXPH1 OLFML2A OPRL1 OR10H3 OR14J1 OR5H2 ORM2 OTP OXTR PANX1 PDE10A PDK4 PEX2 PFN1 PIAS1 PIAS2 PIK3R2 PIR PKNOX1 PLAC1 PLCB2 PLCL2 PLD1 PLEKHO1 PLK3 PLXNC1 POU4F1 PPARD PPIE PPP1R13L PRDX1 PRKACA PRKAG1 PRPS1 PRSS8 PSMB9 PSMC3 PSMC5 PSMD13 PTCH1 PTGER3 PTH2R RAB2B RAC2 RAD51C RAPGEF2 RAPGEF4 RARRES2 REPIN1 RGS16 RGS19 RPL35A RPS9 RREB1 RSPO2 S100A3 SCPEP1 SCRIB SEMA3C SEMA4A SEMA4C SERPINE1 SF3B1 SHMT1 SIX3 SKP2 SLC11A1 SLC12A2 SLC12A8 SLC17A5 SLC24A3 SLC25A19 SLN SMAD4 SNIP1 SORD SPARC SPINK1 SPOCK3 SPON1 SPRED1 SRD5A2 SSTR1 STARD3NL STAT2 STIP1 STK11IP STXBP3 TAMM41 TBC1D9B TCEAL2 TCERG1L TCTA TGFB1 TLR6 TM7SF3 TMC5 TMED5 TMEM243 TMEM59 TMF1 TMPRSS6 TOMM70 TOR1AIP2 TPM3 TRIP13 TRPC6 TRPM2 TSPAN1 TUBA4A TXNRD1 UBB UBE2V2 UBXN10 VCL VEGFD VIPR1 VOPP1 VSNL1 WDFY3 WFDC2 YWHAZ ZFHX4 ZFYVE9 ZIC4 ZNF658
Column: EMS117977-supplement-Supplementary_Data2.xlsx-6235_preselected_GeneSets-Unnamed_274
Caption: run the final BubbleMap analysis, we used a total of 24 selected gene sets (**Supplementary Data 2**)

Genes (330): A4GALT ABCD3 ABR ACSL5 ACTG2 ACTL6A ACTR2 ADA2 ADAM9 ADD2 ADHFE1 ADIPOQ AGT AIM2 AKAP8L ALDOB ALKBH3 ANKRD12 APLP2 APOBEC3C AQP9 ARC ARL2BP ARL4C ARMC1 ASAP2 ATG9A ATP1A1 ATP1B1 BACH2 BAD BAHD1 BAIAP2L1 BCL11A BCL2L1 BCL2L11 BCL2L12 BDKRB2 BLM BLNK C1R CARM1 CCDC150 CCDC22 CCNB1 CCNJL CCNK CD180 CD24 CD248 CD37 CD3D CD40LG CD55 CD63 CD82 CD83 CD8B CD9 CDC42EP1 CDH1 CDH16 CDH2 CDH3 CEP44 CGRRF1 CHST3 CIMAP1C CIMAP2 CLDN10 CLDN7 CLEC12A CLEC2B CLOCK CMC2 COL2A1 CORO1A COX7B CPNE5 CREB3L2 CREB5 CRYGS CSF2RA CSPG5 CUL4A CXCL10 CXCL14 CXCL16 DAP DDR2 DDX47 DGKZ DHX35 DNAJA1 DNAJC19 DPY19L3 EBF2 EFHD1 EFNA4 EHD4 EHHADH ENPEP ESPL1 ESR2 F2 FAM20C FAM76A FARS2 FASLG FBLN1 FES FJX1 FMN1 FN1 FOLR1 FUT2 FZD6 GABRD GAD2 GCG GJA1 GLUL GNG13 GNL1 GNMT GOT2 GPM6A H3C7 HAUS2 HLA-DOA HNRNPK HOXA1 HSPA9 HSPD1 IDH2 IFI44 IFIT3 IFNA17 IFRD1 IFT20 IL10RB IL20RB ISG15 JARID2 JAZF1 KCNA3 KCNAB2 KCNC1 KDF1 KIF11 KIF16B KIF2A KISS1 KIT KLF17 KLHL11 KNG1 LEMD3 LEPR LIF LIMK1 LMBR1L LOX LY75 LYPD1 MAFG MAOA MAP3K3 MAPKAPK3 MARCKS MBNL1 MCC MCOLN2 MFAP2 MICAL2 MN1 MRPL47 MRPL57 MS4A3 MS4A7 MYPN NAB2 NDUFS2 NDUFS3 NEDD9 NEK2 NFKB1 NFKBIA NMT1 NOG NOL12 NPTXR NR2F2 NSMAF OCIAD1 OIT3 OLIG1 OR10C1 OR10G3 PAFAH1B1 PAICS PAK2 PALMD PARPBP PCDH10 PDC PDHX PDLIM3 PERM1 PHACTR2 PHB1 PI3 PIAS1 PIK3R6 PLA2G4A PLAC8 PLAT PLCL2 PLEKHA1 PLSCR3 PNP POLR2J POU2F2 PPARD PPIF PPP1R12C PPP2R2A PPP2R5D PPWD1 PRDM16 PRDX5 PRKCZ PSAP PTCD1 PTCH2 PTGDR PUDP PURA RAB10 RAB1A RDH10 RELB RET RGCC RGN RGS2 RIPK2 RNASET2 RNF149 RNF40 RNPS1 ROBO3 RPL11 RRAD RRH S100A4 S100A8 SCD SCFD2 SCOC SEH1L SEL1L3 SERPINE2 SESN1 SGK2 SH2D1B SIDT2 SLAMF1 SLC19A1 SLC22A25 SLC24A1 SLC25A12 SLC25A44 SLC8A1 SLC9A8 SNPH SNRNP200 SP1 SPARC SPINK1 SPON1 SREBF2 SRGN SRP72 ST3GAL1 STAB1 STING1 STXBP3 SUPT6H SYTL5 TAC1 TECR TEPSIN TLR4 TMPRSS11A TMPRSS2 TMSB4X TNF TNFAIP2 TNIP2 TNS4 TOP2A TOR1AIP2 TP63 TPP1 TPT1 TRAF6 TREM2 TRIM13 TRPM1 TSC22D3 TXNDC17 TYMS UBALD1 UBE2J1 UCN2 UQCRC1 UQCRFS1 UXT VMA12 WDFY1 XCL2 YIPF4 YPEL5 YY1 ZFP36L2 ZFP91 ZIM2 ZNF333 ZNF469
Column: EMS117977-supplement-Supplementary_Data2.xlsx-6235_preselected_GeneSets-Unnamed_275
Caption: run the final BubbleMap analysis, we used a total of 24 selected gene sets (**Supplementary Data 2**)

Genes (335): ABAT ABCF2 ACER3 ACTN1 ADAM11 ADAM12 ADK AGO2 AIDA AIFM3 AK3 AKT2 ALKBH4 ANAPC5 ANXA6 AOPEP AP1M2 APOH ARHGAP12 ARHGDIA ARID2 ASIP ATP1A1 ATP7A BBS4 BCL2L11 BDKRB1 BIN1 BLCAP BOP1 BTG2 C1QTNF1 C1orf21 C4B C4orf50 C9orf85 CACNB4 CAPN13 CAPN9 CASP1 CASP3 CASTOR1 CCL11 CCL14 CCL20 CCL4 CCN4 CCR7 CD3D CDC123 CDKN1C CDRT4 CEACAM3 CEBPA CEP120 CFP CHEK2 CHKA CILK1 CLDN7 CLDND1 CLP1 CNBD2 CNR1 CPD CPM CR1 CRIP2 CTPS1 DCTN3 DDX46 DEFB129 DGKH DHRS9 DLG5 DLGAP5 DNAJB12 EDN1 EFNB2 EGLN3 EIF4A1 ELAPOR1 ENO1 ENO2 EP300 EPB41L2 EPB41L5 EPOR ERBIN ESRP1 ETV1 FAM20C FCGR1A FCGR2A FCN1 FEN1 FKBP1B FLNA FUS GABRG2 GKN1 GNA12 GOLIM4 GOSR1 GPR52 GPX1 GPX4 GRB2 GRK5 H2AC13 HABP2 HBB HIC2 HNRNPL HOXA5 HRAS HRH4 HSPA2 HTATSF1 ID2 IFI6 IFNA4 IFRD1 IKBKE IL10 IL7R IRF8 IRX3 ITGA4 ITIH1 JPH4 KAT2A KCNG4 KCNH1 KIF18A KRT16 KRT78 KRTAP9-2 LAMP2 LETM2 LILRB2 LONP2 LOXL4 LPCAT3 LRIG1 LRRC23 LRRC4C LSP1 LTF LY86 LYLDT1 MAGEA11 MAGED1 MAK16 MAPK3 MARCHF9 MAST4 MCCC1 MED13 MED14 MFN2 MGST3 MLLT11 MLLT6 MRPL38 MRPS34 MS4A8 MSH5 MUC4 NAP1L1 NAPRT NCAPD3 NCOA6 NDST3 NDUFA5 NECAP2 NEDD4L NEK2 NENF NFIX NFYB NME7 NOL10 NOP2 NQO1 NR1D1 NR1H3 NR1H4 NRXN3 NSUN3 NUBP1 NUP205 NUP62 NYNRIN OR10G2 OR2A2 OTUD4 OXA1L PARP14 PATJ PAWR PCDH7 PCDHA6 PCSK2 PDHB PDPK1 PELI2 PHKG2 PHLDA3 PICALM PIK3CD PIK3R5 PIM3 PITX1 PKD1 PKIA PLAT PNMA1 PNMA2 PNMA3 PNRC1 PNRC2 POLE3 PPARD PPBP PPM1B PPP1R17 PPP1R2 PRLR PRPF38B PSEN1 PSMB6 PSMD11 RAB21 RAB7B RACK1 RAMP2 REEP5 RELA RET RHAG RHOQ RIMBP2 RMND5B RNASE4 RNF144A RPP38 RPSA RRAD RSF1 RUNX1T1 S100A5 SASH1 SCFD2 SCG5 SCGB3A1 SELPLG SERP1 SH3BGRL SKIC3 SLAMF1 SLC11A2 SLC17A6 SLC22A4 SLC25A11 SLC25A32 SLC34A1 SLC44A4 SLC68A1 SMC1B SMPDL3B SNCA SNX10 SNX20 SP4 SP6 SPARCL1 SPATA18 SPEN SRMS SRSF8 ST13 ST7L STARD4 STIP1 STRN3 STX12 STX16 TAMM41 TBC1D8 TESC TFCP2L1 TGFA TGFBI THPO TIGAR TLR7 TM2D3 TM7SF3 TMEM63C TNFRSF1A TNFRSF4 TOMM40L TOMM70 TOR3A TRIM39 TRMT1L TRMT5 TSC22D1 TSPAN8 TXN UBE2N UMODL1 UPRT VAV2 VCAN VIPR1 VPS18 VPS8 WAPL WASHC2C WBP2 WDR35 WNT1 WNT6 XIAP XXYLT1 YME1L1 YWHAB ZBTB17 ZFYVE9 ZNF3 ZNG1A ZP3 ZYX
Column: EMS117977-supplement-Supplementary_Data2.xlsx-6235_preselected_GeneSets-Unnamed_276
Caption: run the final BubbleMap analysis, we used a total of 24 selected gene sets (**Supplementary Data 2**)

Genes (324): ABCB4 ACSM1 ADAMTS13 AFG3L2 AGO2 AGR2 AIMP1 AKAP12 AKT2 ALCAM ALMS1 ANXA1 APOE ARRB1 ATG14 ATG5 ATP11B ATP1B3 ATP6V0A4 AVPR1B AXL B2M B4GALT5 BANK1 BATF BCL11A BCL6 BLVRB BMI1 BTAF1 BZW2 C4B C5AR1 CA10 CA7 CABP1 CASP8AP2 CAVIN1 CBARP CBX4 CD4 CDC50A CDK6 CEBPZ CENPO CHST10 CIDEB CLCN3 CNKSR3 CNTN1 COMT COX7A2 CREB1 CSRNP1 CTH CTSB CXCL5 CYP1B1 DDRGK1 DDX18 DHRS1 DIAPH1 DIMT1 DLGAP5 DOC2B DOCK10 DOK7 DPH2 DPY30 DR1 EBF2 EEF1D EGR1 EHD4 EID1 EMP3 EPB41L4B EPCAM EPHA7 EPPK1 ERLIN1 ETFDH EZR FAM110B FAM43B FAM81A FASLG FASN FBXL20 FBXO38 FBXW11 FCER2 FETUB FEV FGA FGFR2 FH FKBP1B FST FZD5 GATA3 GCK GDF3 GDF6 GINS2 GJB5 GNB4 GRM2 GSDME GSE1 GTF2H2C GTF3A GYG1 GZMB GZMM H2AC13 HAP1 HMGB3 HMSD HNMT HOXA10 HPCA HRG HSD17B10 HTR1B HYI ICAM1 ICAM3 IFNA5 IGFBP3 IL36B IL4R IMMT INHBA INPP1 IPMK IQCF1 IRAK1 ITGA1 ITGB6 JAK2 KAT2A KCNA5 KCNJ4 KCNK6 KCNQ1 KIF1C KTN1 KYNU LAG3 LBP LDAF1 LGALS1 LGALS9 LMCD1 LMNA LPCAT4 LRRK2 LSP1 LTBP2 MACC1 MAN1C1 MAN2B1 MAP2K7 MAP3K10 MAPK4 MARCO MAT1A MBNL2 MCCC2 MCUB MEAK7 MIA MIGA2 MLST8 MORC1 MS4A1 MSH4 MX2 MYO7A MZT2B NAV1 NDST4 NDUFS3 NEK6 NELL1 NFIL3 NFYA NIN NKIRAS2 NLRP3 NMNAT2 NPC2 NRIP2 NXPH1 OCLN ODR4 OMA1 OR10H2 OR1D2 ORAI3 P4HTM PAOX PARP14 PCDHA6 PCDHA7 PCSK5 PDGFB PDIA3 PEX5 PGA3 PHF1 PITX2 PLAGL2 PLAU PODN POLR2E PPARG PPID PPM1D PRDM14 PROX1 PSMD9 PTP4A2 PTPN11 PTPN13 PTPRB PUM1 PYCARD QDPR RAB21 RAB7A RALY RARA RBBP4 RBFOX2 RCAN2 RGS2 RHCG RHOBTB2 RILPL1 RIMS1 RNMT ROBO1 RPS23 RPS27L RPS4X RRBP1 S100A6 SALL3 SASS6 SCAMP5 SCAP SCN3B SDHC SDS SEMG2 SERPINA6 SFRP1 SH3GL2 SIAE SLBP SLC17A3 SLC22A23 SLC22A4 SLC25A34 SLC26A9 SLC29A3 SLC39A4 SLC5A7 SLC71A1 SMC1A SORD SORL1 SOX11 SPAG5 SPN SPTAN1 STEAP2 STEAP4 STRAP STRN4 STXBP6 TAS2R42 TASOR2 TBC1D8 TCF7 THRA TJP2 TMEM168 TNFSF9 TOR1AIP1 TPM2 TPT1 TRAF1 TRIB2 TRIM59 TRMT10A TYK2 UACA UBE2T UBL3 UCHL5 UMODL1 VAV2 VBP1 VLDLR VPREB1 VPS11 VPS33B VPS36 VRTN WAS WASL WDR89 WIPF3 WNT5A WWP1 XK XPO6 ZFP36 ZFR ZIC5 ZSCAN29
Column: EMS117977-supplement-Supplementary_Data2.xlsx-6235_preselected_GeneSets-Unnamed_277
Caption: run the final BubbleMap analysis, we used a total of 24 selected gene sets (**Supplementary Data 2**)

Genes (328): ACTA1 ADAM17 ADNP2 ADORA1 ADRB2 AGO1 AGR2 AGRN ALDH1A2 AMMECR1 ANKH ANXA10 ANXA3 AOPEP AP1B1 ARFRP1 ARHGAP21 ARRB1 ARSD ASB11 ASIP ASPH ATP11C ATP1B1 ATP2A1 ATP5F1D ATP6V1E1 ATP9A ATXN7L2 BIK BLCAP BLNK BST2 BTF3 BTN2A2 C1orf116 CALM2 CAMK4 CAP1 CAV1 CBL CCK CCR6 CCT5 CD1E CD59 CDC50A CDC7 CDH10 CDH3 CDK15 CDX4 CENPH CHEK1 CHMP4B CLCN1 CLDN16 CLDN5 CLEC3B CLIC1 CNR2 COA8 COL1A1 COL4A1 COL6A3 CSNK1A1 CST11 CSTB CSTPP1 CTLA4 CXADR CXCL10 CXCR3 CXCR4 CYB5R1 CYP27B1 DAG1 DAPK2 DAPL1 DCAF16 DDIT4 DEFB113 DIP2C DLX2 DMD DNAJA3 DNASE2 DOCK11 DPYSL4 DSC3 DSG1 EBP EDEM3 EDIL3 EFNB2 EGR2 ELF3 ELFN1 ELOA ELOVL7 EML3 ENPEP EPHX2 EPO ETHE1 FABP1 FBLN5 FHIT FHL2 FOSL2 FOXG1 FOXN1 FOXQ1 GATA4 GCA GJD3 GLDC GLS GMDS GMPPB GP1BA GRAMD2B GRB10 GRIK1 GRM7 GUCY1A1 HAVCR2 HCCS HCLS1 HMGCLL1 HNRNPA1 HOXB8 HP HP1BP3 HPCAL1 HPS4 HPSE HSD17B2 HSP90B1 HTATSF1 HYAL1 ICAM2 IDUA IFNA13 IL13 IL1RAPL2 INAVA INVS IQUB IRF1 ISG15 ITK ITPRID2 JAK2 KIF18A KIN KLHL20 KRT23 LAMB3 LAYN LPAR1 LRPPRC LRRN1 LY6H LYPD1 MACC1 MAF MAFK MAP7D1 MARCHF11 MBNL1 MBNL2 MCM7 MEF2C MEX3B MFAP5 MMP26 MORN2 MOSMO MOSPD2 MPHOSPH9 MR1 MRPL2 MRPL44 MT3 MTMR4 MTRF1 MYLK MYO18A NAA30 NBN NCBP2 NCK1 NCR3 NFKBIZ NLGN1 NPTX2 NRP2 NVL OR10H1 OR1F1 OR2I1 ORC5 OSGEPL1 PAFAH1B1 PAPOLA PAX3 PCDH8 PCDHGB4 PCSK5 PDP1 PGA4 PHB1 PHC2 PIK3R1 PLAUR PLCG2 PLEC PLEKHO1 PNLIP POLR2E POLR3G POU2F1 PPCDC PPP3CA PRKCQ PRR16 PSIP1 PSMD14 PSMD8 PTGER4 PTP4A1 PUM1 PYCR1 PZP RAB23 RAB4B RAP1GDS1 RAPGEF1 RARB RASL11B RELN RNF144B RPL32 RPL34 RPL38 RTL10 RUNDC3B RUNX3 RXFP1 RXRA S100A7 SAC3D1 SAMD12 SAMHD1 SCG2 SCHIP1 SCN1B SCUBE3 SDC1 SEC24C SELENOW SEMA4B SERPINE2 SH2D3C SH2D4A SIAH1 SIGIRR SIGMAR1 SIRT2 SIVA1 SKIDA1 SKIL SLC12A2 SLC38A5 SLC52A3 SMAGP SMPD2 SNCAIP SNN SNRPD3 SOCS6 SOX17 SP3 SP6 SPARC SPINT2 SPP2 SPPL3 SRSF6 STAT3 STX1A STX1B SULT1A1 SURF1 SYT6 TAC1 TAF1D TAF7 TAGLN TFDP1 TLR4 TM9SF2 TMEM185A TOMM40L TRAFD1 TRIM5 TRIM6 TRIM68 TUBA3C TUBB TXNDC15 TXNL4B UBE2D3 UBE3A UBQLN1 USF3 VPS37B WBP2 WSB2 WWP2 YWHAZ ZC3H10 ZFTRAF1 ZFX ZNF532 ZNF667 ZNF804A
Column: EMS117977-supplement-Supplementary_Data2.xlsx-6235_preselected_GeneSets-Unnamed_278
Caption: run the final BubbleMap analysis, we used a total of 24 selected gene sets (**Supplementary Data 2**)

Genes (329): AAR2 ABHD2 ABI3BP ABLIM2 ACSL3 ADCY8 ADIPOR1 ADORA1 AKR1B10 ALAS1 AMOT AMOTL2 ANGPT2 ANKRD33B ANXA11 APOBEC1 ARAP3 ARHGAP29 ASCL2 ASNSD1 ASXL1 ATAD2 ATP2A2 BAG6 BAIAP2 BCAR1 BDNF BHLHA9 BLOC1S6 BOK C1orf54 C3AR1 C7 C8B CACNG7 CALR CAVIN1 CCL20 CCL25 CCNG1 CD2 CD248 CD274 CD34 CD36 CD69 CDC45 CDK2AP2 CELF3 CELSR3 CH25H CHN2 CISD1 CITED2 CKB CLEC2B CLK3 CLPB CMAS CNBP CORO1C COX6A2 COX7A1 CPA4 CRK CRTAC1 CTSE CTSG CTSH CXCL11 CYBA CYP1A1 CYP24A1 CYSTM1 DAB2IP DCLRE1C DCTPP1 DDX5 DENND10 DERA DLG4 DMAC2L DNAH5 DNAJB12 DNM3 DUSP1 DUSP10 ECE1 EDDM3A EDEM3 EEF1E1 EEIG2 EFNA5 EGR3 EIF1B EIF5A EMC8 EML3 EMX2 ETV1 EXOSC7 FBXO5 FFAR2 FGF19 FXYD4 GAS6 GATA4 GEMIN2 GFI1 GLRX2 GLUD2 GPC4 GSTM2 GSTP1 GUCY1A1 HAPSTR1 HCK HDAC4 HERPUD1 HFE HIKESHI HMGCL HNRNPR HOXA1 HPSE2 HSD17B12 HSF2 HSPA8 HSPBP1 HTRA1 HYCC2 IBA57 IFNL3 IKBKE IL18 IL6 IL6R INKA2 INVS IP6K2 IRAK1 ISL1 ITGA2B JAK2 JARID2 KCNJ11 KDM6B KIF13B KIF1B KPNA3 KRTAP13-1 LAMTOR1 LBH LCK LGR4 LPAR6 LRPAP1 LRRC75A LY6H MAF MARCKSL1 MATN2 MBNL1 MCAM MCM7 MCTP2 METTL3 MGST1 MLN MMP1 MROH1 MRPL12 MRPL57 MRPS35 MRS2 MTSS2 MYC NAV2 NDFIP2 NMB NPFF NPS NSD2 NT5E NUB1 OR2C1 OR2T27 OR52E8 ORMDL3 OTP P2RX1 P4HTM PAK1 PARD6B PCDH8 PCDHA7 PCDHA8 PCSK5 PDE6D PDIK1L PDPN PGA5 PGCKA1 PI15 PJA2 PLCG1 PLD2 PLEC PLN PLSCR1 PLVAP PML POLRMT POM121 POU2F2 PRDM13 PRKACA PRPF4 PSMA6 PSMB4 PSMC1 PSMD8 PTCH1 PTK2 PTPN7 PXN RAB11FIP4 RAB27A RAPGEF6 RASGEF1A RASGRP1 RBM39 RBM43 REEP2 RGS17 RIF1 RIN3 RPLP1 RPS10 RXRB S100A7A SCAND1 SCARA5 SCN5A SEC22B SEC62 SEMA7A SERPINA9 SERPINB12 SGIP1 SH3BGRL3 SIAH2 SIPA1L3 SIRT1 SLA2 SLAMF6 SLC17A7 SLC22A1 SLC24A3 SLC25A46 SLC32A1 SLC33A2 SLC37A4 SLC4A4 SLC51B SLC5A11 SMARCD2 SNX16 SNX17 SNX29 SOS1 SOX3 SOX9 SP4 SPI1 SPINK13 SPTBN5 SSH2 SSX2IP STAT2 STK10 SUGP2 SULF1 SYT4 TBCC TEX30 TGFB1 THOP1 TMEM178A TMT1B TNFRSF11B TNFSF9 TNIP2 TNPO2 TP53I11 TPP1 TREML2 TRERF1 TRIM29 TRMT5 TSPAN13 TSPAN4 TSSK1B TTC9B TUFM UCK2 UTP20 VAPB VAX1 VEGFC VIL1 VPS9D1 VTCN1 VTI1B WARS1 WDR46 WWTR1 YWHAZ ZBTB47 ZC3HC1 ZCWPW1 ZFP36L1 ZIC4 ZIC5 ZNF385A ZNF467 ZNF669 ZNF704 ZSCAN16
Column: EMS117977-supplement-Supplementary_Data2.xlsx-6235_preselected_GeneSets-Unnamed_279
Caption: run the final BubbleMap analysis, we used a total of 24 selected gene sets (**Supplementary Data 2**)

Genes (324): AAMDC ABHD4 ABL1 ABL2 ACKR3 ACVR1B AGBL2 AIF1 AKR1C2 AKR1C3 ANXA13 APAF1 APLP2 APOA1 ARAP1 ARF1 ARHGEF2 ARHGEF7 ARPC2 ATP1B3 AXL BAD BAK1 BAX BCL3 BCS1L BDKRB2 BMF CA2 CACNG4 CALM1 CAMK2D CBLN4 CCND2 CD164 CD19 CD207 CD36 CD55 CD58 CD79B CDC42EP3 CDK1 CELA1 CEP57 CHUK CIAO1 CIMAP3 CKAP2 CLCA2 CLIP3 COL14A1 COL4A3 COQ3 CPEB1 CPNE8 CRIP1 CTNND2 CTSF CYBRD1 CYTH4 DDX46 DECR1 DIPK1B DLD DLL1 DNA2 DNAJC18 DUSP6 DYNLT3 E2F1 EGLN3 EGR2 EHF EHMT2 ELMOD1 ELP4 EMILIN3 ENOSF1 ERF ERLIN1 ESRP2 ETV5 EVL F2RL1 FABP3 FAM13C FAM20C FAM234A FAM3C FAM89B FCER1A FCER1G FMNL2 FNDC4 FSAF1 FZD2 GADD45A GALNT1 GFM1 GGH GIT2 GJB1 GLIPR1 GOLT1A GPHRA GRHL2 GSTA3 GSTT2 GTF2A2 H2AZ2 HBZ HIF1A HIP1 HIPK2 HLA-DRB1 HLA-DRB4 HMGB2 HRG HSD17B6 HTATIP2 HTR3C HTRA1 IFNA14 IFT20 IFT46 IL11 IL18 IL4R INPP1 IPO11 IRS2 IRX3 ISCU ISL1 ITGA8 ITGAE ITGB6 ITPKB ITPR2 JAGN1 KCNG3 KCNN4 KIF4A KSR1 L1CAM LDB3 LHX3 LIFR LIN28A LMAN1 LSM6 LTA4H LYSMD3 LYZ MAP4K3 MAST3 MAX MAZ MBNL2 MCM3 MCTP1 MEIS1 MEP1A METRNL METTL5 MGLL MINDY1 MINDY3 MKRN2 MLLT10 MOXD1 MRPL16 MRPL21 MRPS34 MTARC1 MTSS2 MXD4 MYH9 MYL4 MYO3A NACAD NAV3 NCKAP1L NDST2 NDUFAF3 NDUFS2 NEDD8 NEK6 NKTR NMU NMUR1 NOL3 NPY2R NRARP NRXN1 NSF NT5DC2 NUF2 NXF3 OPN1LW OR2T35 OR3A1 OR7C2 P2RX7 PAEP PALLD PARVB PCDHA8 PCDHA9 PDLIM3 PEDS1-UBE2V1 PEX13 PFKFB4 PFN2 PHF20L1 PHF7 PITX2 PLA2G4A PLAGL2 PLCG2 PLEKHA1 PLEKHN1 PLK3 PLXND1 PMAIP1 PNPO PNRC1 PPFIBP1 PPM1E PRKCQ PRKDC PRPF40A PSMA4 PSMB1 PTAFR PTPN21 PTPRCAP PTPRU PURA RABEPK RAC1 RALB RASSF5 RAVER2 RBM38 RCHY1 RETREG3 RHBDD3 RIMOC1 RNF114 RNLS ROM1 RPS10 RPS29 RSAD2 SCGB1D2 SCN5A SEC23IP SEMA6D SERINC2 SHH SIRT4 SKIC8 SKP1 SLC10A6 SLC12A2 SLC25A4 SLC35D4 SLC36A1 SLC67A1 SLC68A1 SLC7A4 SLK SNN SNRPD2 SNTA1 SOWAHD SPEN SRSF4 SWAP70 SYTL2 TBC1D1 TCF15 TFRC TGFA TIMM21 TIMP2 TLR4 TLR6 TLR7 TLR8 TMED10 TMEM176B TMEM248 TMEM33 TMEM50B TNFAIP3 TNFRSF10B TNFSF13B TOLLIP TOMM70 TOP2A TP53AIP1 TRAK1 TRNT1 TRPM7 TRPV4 TVP23B UBQLN1 UFC1 UGCG VAMP8 VASP VILL VMP1 VTN WDR44 WNT5A WSB2 ZFHX3 ZFP1 ZIC3 ZNF675
Column: EMS117977-supplement-Supplementary_Data2.xlsx-6235_preselected_GeneSets-Unnamed_280
Caption: run the final BubbleMap analysis, we used a total of 24 selected gene sets (**Supplementary Data 2**)

Genes (321): ACOT11 AGO1 AGPAT2 AKR1B1 AKR7A3 ALDH1A1 ANXA13 ANXA2 APH1A APOA1 APOBEC3B APOL3 ARHGAP28 ARRDC3 ATF3 ATL1 ATP6V0A4 ATP8B3 BACE2 BLOC1S1 BTG2 C11orf87 C1QTNF1 C1orf54 CA4 CACNA1E CACNA2D2 CAMK2D CARD18 CARHSP1 CCT5 CD27 CD44 CD59 CD96 CDC27 CENPT CFAP45 CLCF1 CLEC4D COL11A1 COL11A2 COX11 COX20 CPT1A CRB1 CRBN CTDSPL2 CTNND1 CTSH CTSK CUL1 CXCL9 CXCR5 CYP20A1 CYS1 DBH DBN1 DCPH1 DDIT4 DDIT4L DEPTOR DHRS1 DKK3 DLG2 DLX2 DLX5 DPEP1 DTYMK DYRK1A DYSF EDDM3B EGR2 EIF1 ELF2 ELOVL2 ELOVL7 ENG EPS8 ETV4 EXOC3L2 EXOSC5 EXOSC7 EXOSC8 F5 FABP1 FABP3 FAM110A FBLN2 FBLN7 FIMP1 FLT4 FOXJ1 FRMD4A FZD5 GABRG3 GAD1 GCH1 GEM GLCCI1 GNG2 GOLIM4 GOT2 GPR137B GPR87 GSDMD GSTT1 H2BC11 HADHB HAGHL HIF1A HLA-DRB1 HOXC11 HTRA1 IER3IP1 IFNA6 IL11RA IL15RA IL20RB IL38 INCA1 INPP5A IRAK1 IRF8 ITGA6 ITGB1BP1 ITM2A ITPR2 JAK2 JPH4 KCND3 KLK2 KNG1 KRT19 KRT32 LDHAL6B LDHB LEMD1 LEP LILRB2 LIMA1 LMAN2 LMNA LMNB2 LMO1 LRRC10B MAD1L1 MAGED1 MAGEE1 MARCHF6 MCM4 MFSD12 MFSD6L MICA MOAP1 MRPL40 MRPL52 MRPS2 MT1H MTHFD1L MUC5AC MYBPC1 MYH13 MYLIP MYO1F NAA15 NANOS1 NARS1 NAV3 NBL1 NCOA2 NDUFB8 NETO2 NFKBIA NMT1 NNT NOAZFP NPAS4 NR2F6 NRAS NRCAM NRL NT5C NTRK3 NUDT7 NUP133 OIT3 OR3A2 OR7A5 PACSIN3 PCBP4 PCDHA2 PCM1 PDCD10 PGLYRP3 PGP PHC1 PHGDH PHLPP2 PIP4P2 PKD2L2 PKP1 PLA2G2A PLAGL2 PLG PLK1 PLXNB2 PPARGC1A PPAT PPP2R1A PRDM5 PRKCB PRPF38B PRR13 PRTN3 PSG3 PSMA7 PSMB7 PSMG1 PSPH PTK2B PTPRN PURA PURB PUS7L RAB15 RAB24 RAD1 RASEF RAVER1 RBM11 RBP2 RD3 RET RFWD3 RGMA RGR RHBG RHOQ RIMS2 RPL30 RPL35 RPS5 RRM1 RRP7A RTP1 S100A8 S1PR1 SCAF8 SCGB1A1 SEMA5B SH3YL1 SHANK3 SKP2 SLC11A1 SLC12A8 SLC17A6 SLC26A3 SLC2A2 SLC30A1 SLC35A1 SLC35H1 SLCO4A1 SMAD3 SNCA SNRK SON SOS1 SPACA7 SPARC SPG21 SPZ1 SQLE SQOR SRSF6 STAMBP STAP1 STAT1 STAT5B SULF2 SUPV3L1 SYT6 TADA2A TAF9 TBCCD1 TCEAL1 TFF1 TIGD5 TMEFF1 TNFAIP3 TOMM34 TOR1B TPX2 TRIM66 TRIO TRPV2 TTLL4 U2AF2 UBAC1 UCP1 URAD USP17L2 USP8 UTP3 UTP4 VAMP2 VASP VAT1 VCAM1 VEGFA WARS1 WNT3A WRN XK YWHAZ ZC3HAV1 ZFP37 ZFYVE16 ZNF385B ZNF608 ZSCAN21
Column: EMS117977-supplement-Supplementary_Data2.xlsx-6235_preselected_GeneSets-Unnamed_281
Caption: run the final BubbleMap analysis, we used a total of 24 selected gene sets (**Supplementary Data 2**)

Genes (321): ABCF2 ABHD10 ACD ADAM15 ADGRF5 ADH5 ADIPOQ ADIPOR2 AGT AIFM1 ALDH8A1 ANO10 ANXA3 AP1AR APBB1 APOLD1 APRT ATP1A3 ATP6V0A1 ATP6V0E2 ATXN1 BABAM1 BACE2 BAIAP3 BARX2 BEX4 BLK BLOC1S3 C3orf52 C4orf33 CABLES2 CALR CANX CARMIL1 CASP4 CASP8 CAST CBR4 CBX3 CCL2 CCNA2 CCR4 CD1B CD2AP CD302 CDC40 CDC73 CDKN1B CDYL2 CEP135 CHMP5 CLCNKB CLDN10 CLN5 CNR1 CNTN1 COL12A1 COL1A2 COL23A1 COL5A1 COX5A CPD CRABP1 CRLF3 CSGALNACT1 CTBP1 CTSD CUL4A CXCR1 CYBA CYP4F2 DDOST DEFB103A DENND4A DPYSL5 DST DSTN DUOXA1 ECI1 EFEMP2 EHD1 EIF3K EIF4E2 ENAH ENPP2 EPB41L2 EPHB3 ERGIC2 ERI1 ERRFI1 ETS1 EVI2B EXOC3L4 FADD FAM114A1 FBLIM1 FBXL22 FCAR FGF12 FGF13 FGFR4 FKBP8 FLNA FMN1 FOXE1 FOXG1 FOXL2 FSTL1 FXYD1 FXYD5 GABARAPL1 GABRR2 GAL3ST1 GALNT13 GARNL3 GASK1B GATAD1 GCA GDPD3 GGA2 GINS4 GJA3 GLRA2 GPC1 GPER1 GPR137B GRK2 GSTCD GUCA1A GUF1 HBG1 HLA-DRA HLF HNMT HOXC10 HTRA3 ID2 ID3 IFITM1 IGF2R IL1B IL1RAPL2 IL21R IL4I1 KCNB2 KCNC4 KCNF1 KCNH6 KDELR3 KDM2A KIF13A KLF7 KLF9 KLHL6 KLK11 LAX1 LGALS9 LITAF LPCAT1 LTA MACROH2A1 MAFG MAP3K8 MCM7 MDFI MEPCE MKKS MMP13 MMP9 MOB3B MPZL1 MRPL34 MRPL51 MRPS31 MSL2 MST1R MTCL1 MUC1 MYBPC1 MYO10 MYO1E NAT1 NCBP3 NCOA2 NDST2 NKTR NKX2-1 NLGN3 NOM1 NOP56 NPHP1 NPTX1 NR1D2 NUP37 NUP54 OR7C1 OR8U8 ORC6 PARP2 PAX3 PAXX PCCB PCDHA9 PCOLCE PDE4B PEX11A PEX19 PF4V1 PGC PHACTR2 PIK3CD PKN1 PLEK PLEKHA8 PLEKHB2 PMP2 POLR2I PORCN POU3F3 PPP1R15A PPP1R9A PPP4C PRKD1 PSD2 PSMA1 PSMC6 PTPN13 RAF1 RAG1 RARG RARRES2 RCSD1 RHO RMND5B RNPEP RPL10 RPP40 RPS15A RPS28 RPS6KA2 RPTOR RPUSD1 S100A9 SCARA3 SCN8A SCO1 SDC1 SERP1 SERPINA3 SF1 SFXN2 SGK3 SH2D1A SHTN1 SKAP1 SLC16A14 SLC22A11 SLC25A38 SLC26A6 SLC29A3 SLC2A4 SLC35G2 SLC39A1 SLC60A1 SLC6A16 SLCO4A1 SMC1A SMOC2 SNCA SNRPN SNX10 SPINK1 SPINT1 SRP72 STAT5A STBD1 STC1 STIM2 STK17B STXBP6 SYNJ1 SYNJ2BP SYT12 TAS2R13 TBX21 TCF7L2 TFRC TGIF1 TKT TMC8 TMEM245 TNF TNFAIP3 TNFSF14 TOP2B TOR3A TRAPPC1 TRPM1 TUBB4B TWF2 UBE2D1 UBE2W UBE4A UBE4B UBL5 UCN2 UGT1A7 UGT8 UTP25 VAPA VAV2 VPS13A VXN WARS1 WBP2 WNT1 WNT7A WWC1 XCL1 YKT6 ZCCHC14
Column: EMS117977-supplement-Supplementary_Data2.xlsx-6235_preselected_GeneSets-Unnamed_282
Caption: run the final BubbleMap analysis, we used a total of 24 selected gene sets (**Supplementary Data 2**)

Genes (320): ABCD3 ACTN1 ACTN3 ACVR1 ADGRA2 ADK ALPG AMD1 AMPH ANO6 ANXA4 APBA2 AQP6 ARL2BP ARSJ ATIC ATP2A2 ATP6V1A B4GALNT1 BANK1 BCAR1 BCL10 BIN2 BIRC3 BLK BMP3 BMPR1B BPIFA3 BTF3L4 C11orf86 C8B C8orf44-SGK3 CACFD1 CADM1 CAMK4 CAP2 CAPN6 CARMIL2 CASP2 CCNA2 CCNI CCR7 CCT8 CD274 CD34 CD5 CD68 CD72 CDH17 CDH2 CDH24 CDH6 CDHR5 CELF4 CENPE CEP290 CH25H CHD7 CHD9 CHST2 CLDN2 CLEC4E CLTB CNIH1 CNTN4 COL26A1 COL6A2 COX4I1 CR1 CRB1 CTNND1 CTSS CWC15 CYB5D2 CYTH2 DBF4B DCAF11 DCTN3 DESI1 DLGAP1 DLK2 DLX1 DNAJB4 DNM1 DR1 DRD4 DSCC1 DUSP8 ECM2 EHD4 EIF2B4 ELOVL6 ENO2 EQTN EXOSC1 F2 FAM53B FAM89B FCER1G FCHO2 FEN1 GALR1 GATC GCA GCC2 GDI1 GFAP GH2 GHSR GID4 GLYAT GPALPP1 GPX4 GTF3C2 H4C16 HAMP HCAR3 HIP1R HNRNPH2 HPR HSPB8 HSPD1 HTRA4 ID2 IFNAR2 IGFBP2 IGFBP6 IL11RA IL12B IL1A IL24 IL6ST ILF3 INHA INTS8 IRS1 ISCA2 ITGA3 ITGAV ITPK1 JUN KCNH4 KCTD14 KIF1B KLF7 KRT20 KRT4 LIX1L LPXN LRRC8C LSM5 LTBR MAFB MAP1A MAPK1 MAPK3 MAVS MCM8 MICAL1 MMD MOXD1 MRPL3 MRPS18B MRPS34 MTARC1 MUC8 MYB MYO10 MYO6 N4BP2 NDUFC1 NDUFS8 NECTIN2 NFATC4 NFIL3 NKAPD1 NMI NOD1 NR1H4 NRARP NRCAM NRXN3 NT5C3A NUP50 NUP62 NUTM1 NYNRIN OMA1 OR8U9 OSMR PAK1 PAK4 PALS1 PARP1 PARP12 PCDH9 PCDHA3 PDE2A PDP1 PHEX PICK1 PLAC8 PLAG1 PLS1 POLR3G POU2F2 PPARA PPARG PPFIA3 PPP3CB PRDM14 PRKCQ PRLH PRMT1 PSAPL1 PSD3 PSMA2 PSMB10 PSTPIP2 PTMA PTPN11 PURB PXDN RAB1A RAB1B RAB34 RAB38 RAB3A RAB5B RAB6A RAC1 RANBP1 RAP2A RASGRP1 RASL10B RASL12 RBBP8 RBMY1F RFXANK RHOB RIPK2 RLN2 RNF138 RNF167 RNF5 RPL19 RPL22L1 RPL29 RPP14 S100A6 S100B SAC3D1 SCD SERPINF1 SERPINF2 SF3B4 SH3RF3 SHB SHKBP1 SIRT1 SLC10A3 SLC16A6 SLC18A1 SLC18B1 SLC1A1 SLC22A5 SLC25A12 SLC30A8 SLC3A1 SLC3A2 SLIT1 SLPI SMAD7 SNTA1 SOAT2 SP2 SPATA17 SRC SRF SRGN SSBP4 STAT2 STAU2 STEAP1 STX11 SUSD4 SV2A SYNE3 SYPL2 TAB2 TAPBP TBL1XR1 TFPI2 TGFB1 THBS2 TIMM22 TMEFF2 TMEM263 TMEM68 TMSB4X TNFSF11 TRIAP1 TRIM34 TRMT10C TUBB2A UBE2N UQCRC1 VAV2 VEGFB VIP VPS29 VPS33B VPS72 WASHC1 YARS2 YPEL2 YWHAH ZAP70 ZNF160 ZNF189
Column: EMS117977-supplement-Supplementary_Data2.xlsx-6235_preselected_GeneSets-Unnamed_283
Caption: run the final BubbleMap analysis, we used a total of 24 selected gene sets (**Supplementary Data 2**)

Genes (321): AAAS AASS ABTB1 ADAM19 ADAM8 ADCY6 ADCYAP1R1 ADD3 ADGRG5 AGRN AMOTL2 ANKRD28 ANXA5 APEX2 APLP2 APOBR APOOL ARFIP1 ARHGAP15 ARPC1A ATCAY ATG16L2 ATP5F1B AXL BBS5 BCAT1 BEST2 BEX4 BNIP3 C1QBP C5AR2 CACNA1D CADPS CALCR CALM1 CALR CASP8 CAVIN2 CCL19 CD14 CD151 CD3D CD53 CD86 CDK2AP1 CDK5 CELA1 CELF4 CHAT CHRNA10 CIRSR CLASP2 CLEC4M CLIC1 CLN6 CLTC CNIH2 CNNM3 COL16A1 COQ4 CPEB4 CREB1 CREB3L4 CST4 CTCFL CTRB2 CTTNBP2NL CUEDC2 CUL1 CXCL12 CXCR3 CYBA CYP2C19 CYTL1 DAP DAPK1 DENR DNAJB12 DNAJB4 DNAJC27 DRD2 DST DYNLL1 EAF1 EFNA3 EHD2 EIF3E ELMO2 ENG ENTPD3 EPB41 EPB41L1 F2 F2RL1 FABP4 FAM193B FDXR FRMD1 FZD5 GBA1 GCC2 GDF15 GDF5 GEM GFPT2 GID4 GJA1 GLIPR1 GNA13 GP2 GPR156 GRID1 GSTO1 GTF2E1 GUCY2F H1-0 H2BC15 H3-3A H3-3B HAND1 HAUS1 HBE1 HCAR2 HLA-E HLA-G HNRNPA1 HOOK1 HOXC10 HOXD3 HS3ST3B1 HSPA5 HYAL1 ICOS IFIH1 IFNB1 IFNG IL1RAPL1 IL7R IQGAP2 IRAK3 IRF1 IRF8 ITGB1BP1 ITIH5 JARID2 JAZF1 KAT5 KCNB1 KCNH8 KCNJ8 KDM1A KIAA0232 KIF6 KRT23 LAD1 LAMA2 LAMA5 LAMC1 LARS2 LEP LETM2 LIN7C LMOD3 LRRC39 LSM5 LTF LXN MAGEF1 MAPK8 MAPK9 MAPKAPK2 MAPRE1 MEX3C MIDEAS MRM1 MRPL49 MTX2 MYL7 MYO18A NAE1 NBL1 NCK1 NOL3 NOS3 NPTXR NR2C2AP NR4A2 NSMCE2 ONECUT1 OPN1SW OR4F3 OR9G9 ORC4 OTUD1 PAQR4 PCDHA2 PCDHB14 PDAP1 PDE4DIP PDGFB PDIA4 PERP PFN1 PGAP2 PHLDB2 PI15 PIGW PKD2 PKDCC PLEK PLXNB2 PLXNB3 PMAIP1 POLR2L PPM1E PPM1G PPME1 PRDX6 PRELID1 PRKCA PSMA3 PSMC6 PSMD10 PTGER2 PTGIS RAB17 RAB18 RAB21 RAB5A RARA RBMY1B RBSN RC3H1 RECQL5 RFTN1 RGPD5 RHBDD1 RIC8A RNF168 RNF25 RRP7A RUMY1 S100G S100PBP SCARF2 SCGB1A1 SCN7A SCN8A SDC4 SELL SEMA6B SEMA6D SENP7 SERPINB4 SETX SFXN5 SH3BGRL2 SINHCAF SLC14A1 SLC18A2 SLC26A4 SLC45A3 SLC71A1 SLCO1B3 SLIT3 SMC2 SNTA1 SP4 SP8 SRP54 SRSF3 SRSF7 SSBP2 STEAP4 SULF2 SUPT16H SYNE2 TAF15 TAGLN2 TBC1D22A TBCC TBX19 TCF4 TET3 TFRC TIMM50 TMEM45B TNF TNFAIP3 TNRC6B TNS2 TPM3 TPX2 TRAF3 TREM1 TSGA10IP TSPAN8 TSPYL5 TTC28 TUBA8 TUBB4B TUSC2 TYMS UBE2D1 UBE2D3 UCP3 UNC5CL UQCRC2 UTP6 VPS39 VPS53 WDR1 YPEL2 ZBTB16 ZBTB20 ZC3H15 ZCCHC8 ZFY ZIC2 ZNF189 ZP3
Column: EMS117977-supplement-Supplementary_Data2.xlsx-6235_preselected_GeneSets-Unnamed_284
Caption: run the final BubbleMap analysis, we used a total of 24 selected gene sets (**Supplementary Data 2**)

Genes (322): ACVR1C ADAM8 ADCY6 ADORA1 ADRB2 AIRE AK9 ALAS1 ALDH2 ANO1 ANXA6 AQP5 ARL4C ASPA ASXL2 ATF4 ATG3 ATP1A2 ATP2A3 ATP2C1 ATP5IF1 ATP5MC1 AURKAIP1 BCAR1 BDKRB1 BOD1L1 BRCA1 BUD31 C1orf21 C6 CABS1 CADPS CARM1 CBFA2T2 CBL CCDC54 CCL21 CCL3 CCL5 CCNH CCR5 CCT3 CD163L1 CD209 CD27 CD300LF CD302 CD59 CD79A CD79B CDC42 CELSR2 CEP83 CETN2 CFAP69 CFL1 CFLAR CHD6 CHMP2B CLEC4A CLK3 CLPTM1 CMPK2 CNTN2 CNTNAP2 COL24A1 CORO1C CPZ CR1L CRIM1 CRNKL1 CSF3 CST1 CTNNBIP1 CUX2 DDX17 DDX39A DEAF1 DHODH DHX15 DHX36 DIPK1A DMD DNAJA1 DRD4 DYSF EGFR EHD3 EMC4 EPAS1 EPB41L3 EPRS1 ERAP1 ERBB3 ESPL1 ESR1 ETFB ETS1 EVI2A F11R F3 FAM110B FAM219B FBXO32 FLT3 FOXP4 GABARAPL1 GINS2 GLA GLRB GLT8D2 GNG2 GNG4 GNPTG GOSR2 GPI GPR150 GPR27 GPSM2 GREM2 GRK6 GRM7 GSN GSTK1 GTPBP1 GYS2 H4C11 HDAC8 HLA-DMA HLA-DQB2 HLA-E HMGCR HOXD10 HYAL2 IAPP ICOS ID3 ID4 IFI27 IGSF3 IL17RA IL1RAP IL33 IMP3 INPP5A IPO8 ITGA2B ITGB3BP JAM3 KCNAB3 KCNE2 KCNIP3 KCNMB2 KCTD12 KDF1 KDM4C KIF2B KLC2 KLF5 KLHL3 LALBA LCP1 LOXL2 LPCAT1 LRIG3 LRRC17 LY75 MALT1 MAN1A1 MAP7D2 MAPK3 MARCHF6 MASP1 MED6 MEX3B MFSD1 MID2 MKNK1 MOSPD1 MPP2 MRPL24 MRPL39 MRPS27 MXI1 MYO1C NCAM1 NCF4 NDST2 NDUFA13 NEU1 NLGN1 NLGN2 NLRP3 NOS1AP NPY5R NR1D2 NR1H4 NRBF2 OR2S2 OR4E2 OTP OTX2 P2RX6 PAK1 PAK3 PAPOLA PAX5 PCBP2 PCDH1 PCDHA4 PCF11 PDE6C PDGFA PDZRN4 PEX5L PGK1 PID1 PIMREG PIP5K1C PLCG2 PLCL2 PLEKHF2 PLEKHH1 PLEKHM1 PLXNA1 PMVK PNKD POPDC2 POU2AF1 PPM1E PPP1CC PPP1R13L PRELP PROC PRPH PRRG1 PSMA5 PTCHD4 PTH PTK2B PTK6 PTPRB PUM1 PURA PYY RAB32 RAB3D RAC3 RACK1 RARRES1 RBMY1C RGS20 RIMS1 RIMS2 RNF130 RNF34 ROBO1 RPL22 RPL32 RPLP2 RRAGA RSPH1 S100P SCARB1 SCN11A SDC1 SDHB SERPINA1 SERPINH1 SET SFXN3 SFXN5 SH3PXD2B SHPK SLC25A32 SLC2A4 SLC35B2 SLC4A1 SLC67A1 SLC7A7 SMARCD3 SORCS3 SP5 SSH2 ST8SIA4 STK25 STX6 TANGO2 TFPI TMEM144 TMEM184B TMEM201 TMEM39B TMEM63A TMX1 TNK1 TNN TNRC6A TOP3A TOR1A TPCN2 TPM3 TRIM46 TSG101 TSPAN13 TSPAN4 TTC3 TYRO3 UBE2G1 UBE2L6 UBXN8 UNC93B1 USP7 VOPP1 XPNPEP3 YWHAE ZAP70 ZFAND4 ZFC3H1 ZHX2 ZNF74 ZNRF1
Column: EMS117977-supplement-Supplementary_Data2.xlsx-6235_preselected_GeneSets-Unnamed_285
Caption: run the final BubbleMap analysis, we used a total of 24 selected gene sets (**Supplementary Data 2**)

Paper: PMC7610367 (part 14 of 42)
